Paper: PMC11584820
Source: Rummagene, which extracts columns of genes from supplementary tables. Genes are given as human symbols even where the study used another organism, and not in the table's order.

Column: 12672_2024_1599_MOESM2_ESM.docx-0-Genes
Genes (7): MECOM INAVA ACTB SOX17 MCU PRKCI GALNT4
